Paper: PMC12858834
Source: Rummagene, which extracts columns of genes from supplementary tables. Genes are given as human symbols even where the study used another organism, and not in the table's order.

Column: 41416_2025_3287_MOESM10_ESM.xls-Venn-Unnamed_1
Genes (21): ANKRD1 CAVIN2 CHRNB4 CXCL1 CXCL3 CXXC4 EGLN3 EGR4 FBN3 IL3RA IYD LHX9 LRRN4 MCAM NKPD1 PCDHGB1 PRSS33 RAD9B RELL2 RYR3 ZNF221

Column: 41416_2025_3287_MOESM10_ESM.xls-Venn-Unnamed_2
Genes (313): A2ML1 ABAT ACER2 ADAM11 ADAM19 ADAMTS15 ADAMTSL4 ADGRG5 AGMAT AKAP3 ALPG ANKFN1 AOC1 APBA1 APOL3 ARHGAP4 ASAP3 ASTL ATAD3B ATL1 ATP10B ATP13A4 ATP6V1B1 AUNIP BCAS1 BCL2L12 BCO1 BEGAIN BEND3 BMF BMP6 BNIPL BPIFB1 BRICD5 C1orf21 C2 CA12 CA3 CACNA1A CALB2 CALCOCO1 CAPN14 CBARP CBY2 CCDC170 CCDC3 CD6 CD74 CDCA7 CDKL1 CDKN1C CDKN2B CEACAM7 CERCAM CFB CFI CLCA4 CLEC7A COL5A1 COL9A3 COXFA4L3 CPLX2 CPT1C CREBRF CSF1 CSRNP3 CSRP2 CST5 CTSO CX3CL1 CXCL14 CYBRD1 CYP2W1 CYP4B1 DAB2 DACH1 DACT1 DDIAS DLX5 DMBX1 DNAH10 DNAH5 DNAI4 DNAI7 DOC2B DOCK8 DRC12 DUSP6 DYSF EML1 ENPP2 ERP27 ESRRG ETV4 FAM3D FBN1 FGD3 FGF19 FGF20 FILIP1L FMO5 FOSL1 FOXL1 GABARAPL1 GAL GBP2 GBP4 GINS2 GPR37L1 GRHL3 GRIK5 GSDMC H2AC25 H2AC6 H2BC21 H2BC26 H2BC5 H3C6 H4C16 H4C8 HASPIN HAUS7 HHLA2 HOPX HRNR HSPB8 HTR7 ID1 IER3 IFIT1 IFIT3 IGFL4 IL11 IL36RN ITPKA KALRN KIF26B KLHDC7A KLHL24 KLK10 KRT31 KRT77 LAT2 LCAT LCK LDHD LGI2 LINC02798 LINGO1 LIPC LIPH LRAT LYPD2 MCM7 MEGF10 MFSD2A MMRN2 MOB3B MPIG6B MS4A15 MS4A8 MT2A MTARC1 MUC16 MUC20 MUC4 MX2 MYB MYO16 MYO3B NAB2 NEDD9 NEK10 NEURL3 NGEF NIPAL4 NME1-NME2 NOG NPIPB13 NPM3 NRP1 NRXN1 NTSR1 NUAK2 ORAI3 ORC1 ORC6 PBXIP1 PDE7B PDLIM7 PDZK1IP1 PGLYRP3 PIF1 PIK3IP1 PKHD1 PLA2G10 PLA2G4C PLAU PLCB2 PLSCR4 PNMT PNPLA7 PNRC1 POLE2 POU2F3 PRSS27 PSCA PSMC3IP PXDN RAB26 RAD54L RASIP1 RECQL4 RGS16 RHOU RNF125 RNF130 RNF225 ROR1 RPS6KA2 RRAD RSAD2 RTEL1 RTP4 S100A2 SAMD11 SAMD9L SAXO5 SCN9A SELENOP SEMA3E SEMA5A SFTPA2 SH2D5 SHROOM4 SLC16A6 SLC17A9 SLC25A48 SLC30A4-AS1 SLC44A4 SLC4A8 SLC60A1 SLFN11 SMIM5 SNCAIP SOX2 SPACA3 SPNS2 SPOCK2 SPRR1B SPRY3 SPRY4 SPTB STAT4 STEAP4 STX19 SUGCT SULT1E1 SUSD2 SYNE2 SYNE3 SYNGR3 SYNPO2 SYT16 TCHHL1 TCP11L2 TEDC2 TERT TESK2 TGM2 TLDC2 TLE6 TLR1 TLR3 TMCC3 TMEM158 TMEM163 TMEM229B TMEM52 TMEM86A TMEM86B TMT1B TNNT2 TP53INP1 TPO TPPP3 TRANK1 TREX2 TRIM15 TRIM6 TSPEAR UBA7 UPK1A UPK2 VSIG10L VSIG2 VSIR VWF WNT10B WNT4 XRCC2 YPEL2 YPEL4 ZC3H6 ZCCHC12 ZNF233 ZNF404 ZNF425 ZNF69 ZNF862 ZSCAN31 ZXDA ZXDB

Column: 41416_2025_3287_MOESM10_ESM.xls-Venn-Unnamed_6
Genes (39): ANK1 APLNR BNIP5 CADPS CCK CD226 CYP1A1 DSG4 EFR3B EGR2 GABRP GDF7 GLS2 GSDMA HAS2 IFI44L KCNK7 KLK13 KLK14 MUC15 MYOM1 NPW OR2I1 PHGR1 PRR9 PTPN7 RAB7B RAET1E RARRES1 REEP2 SAA1 SOX8 SPMAP2 SVOPL SYCP2 TAC3 TRIM22 TTC21A UBD

Column: 41416_2025_3287_MOESM10_ESM.xls-Venn-Unnamed_8
Genes (77): ABHD4 ABLIM3 ACE2 APCDD1 B3GNT8 C11orf65 CALML5 CCDC80 CEMIP CNGA1 COL16A1 DDIT4 DDN DEPP1 DYNC2H1 EME1 EPAS1 ERICH5 FBXO32 FSCN1 FSIP2 GFI1 GJB2 GRID2IP H2AC11 H2AC13 H2AC8 H2BC4 H2BC7 H2BC8 H3C10 H4C9 HBEGF HSD11B1L IGFL2 IL27RA INHBB ISM1 KIF26A LDLRAD1 LY6G6C MAF MAGIX MND1 MUC5B MUCL1 MXD4 NAALADL2 NATD1 NLRP2B NOS2 OAS2 OLFML2A OXTR PLAT PRKN PRLR PTGER2 RNF213 SECTM1 SELENBP1 SERPINE2 SLC6A4 SMIM14 SORL1 STMN3 STON1 SYTL5 TMPRSS11E TNFSF10 TP53INP2 TRPM5 TSC22D3 TTYH1 TXNIP UCP2 VWA5A

Column: 41416_2025_3287_MOESM10_ESM.xls-Venn-Unnamed_10
Genes (10): ABCG1 BCAT1 CORO1A CREB3L1 EGR1 FGF1 FOS KIF1A MAOB SYT12
